Paper: PMC9553004
Source: Rummagene, which extracts columns of genes from supplementary tables. Genes are given as human symbols even where the study used another organism, and not in the table's order.

Column: Table3.XLSX-Supp_Table_3C-Unnamed_3
Caption: Click here for additional data file
Genes (55): ADAP1, ADAR, ADNP, APOBR, ATAT1, AUH, BCL11B, CDK9, CHD4, DCX, DDX41, DPF2, ELAVL1, ELAVL4, EP400, FMR1, FXR1, GATAD2A, GATAD2B, GTF2I, HNRNPA1, HNRNPA3, LIG3, NUP107, NUP153, NUP37, NUP93, PBRM1, POLDIP3, POM121, PPP1R10, PRPF31, RBBP6, RBM14, RBM15B, RCL1, RTCB, SCRT1, SEPTIN9, SHOC2, SMC1A, SMCHD1, TAOK2, TBL1XR1, TCF20, THOC5, TRIM3, UTP14A, WDR33, WIZ, YEATS4, ZC3H11A, ZFR, ZNF512B, ZNF638
